Paper: PMC5356869
Gene lists read by software from the paper's tables and supplementary files (Rummagene). Names were converted to human gene symbols, whatever the organism studied; row order is not kept.

Column: oncotarget-08-3124.nxml--Item
Caption: expressions compared with the control group (p < 0.05), while the expression of TLR1, TLR**3**  TLR expression in the ileum after H2O2 exposureTLR1TLR2TLR3TLR4TLR5TLR6TLR7TLR8TLR10Myd88
Genes (9): TLR1 TLR10 TLR2 TLR3 TLR4 TLR5 TLR6 TLR7 TLR8
